Paper: PMC10821848
Source: Rummagene, which extracts columns of genes from supplementary tables. Genes are given as human symbols even where the study used another organism, and not in the table's order.

Column: 10238_2023_1277_MOESM1_ESM.csv--e
Genes (786): A2M ABCC1 ABCD1 ABCD2 ABCF1 ABHD12 ACE ACE2 ACER3 ACKR1 ACKR2 ACOD1 ACP5 ACVR1 ADA ADAM8 ADAMTS12 ADCY1 ADCY7 ADCY8 ADGRE2 ADGRE5 ADIPOQ ADM ADORA1 ADORA2A ADORA2B ADORA3 ADRA2A AFAP1L2 AGER AGT AGTR1 AGTR2 AHCY AHSG AIF1 AIM2 AIMP1 AKNA AKT1 ALOX15 ALOX5 ALOX5AP ANO6 ANXA1 AOAH AOC3 AP3B1 APCS APOA1 APOA2 APOD APOE APOL2 APOL3 APP APPL1 APPL2 AREL1 ASH1L ASS1 ATM ATRN AXL AZU1 B4GALT1 BAP1 BCL6 BCL6B BCR BDKRB1 BDKRB2 BIRC2 BIRC3 BLNK BMP2 BMP6 BMPR1B BPGM BRD4 BST1 BTK C1QA C1QTNF12 C1QTNF3 C2CD4A C2CD4B C3 C3AR1 C4A C4B C5 C5AR1 C5AR2 CALCA CALCRL CAMK1D CAMK2N1 CAMK4 CARD18 CARD8 CARD9 CASP1 CASP12 CASP4 CASP5 CCL1 CCL11 CCL13 CCL14 CCL15 CCL16 CCL17 CCL18 CCL19 CCL2 CCL20 CCL21 CCL22 CCL23 CCL24 CCL25 CCL26 CCL3 CCL3L1 CCL3L3 CCL4 CCL5 CCL7 CCL8 CCN3 CCN4 CCR1 CCR2 CCR3 CCR4 CCR5 CCR6 CCR7 CCRL2 CD14 CD163 CD180 CD200 CD200R1 CD200R1L CD28 CD36 CD40 CD40LG CD44 CD47 CD5L CD6 CD68 CD81 CD96 CDH5 CDK19 CDO1 CEBPA CEBPB CELA1 CELF1 CERS6 CHI3L1 CHIA CHID1 CHST1 CHST2 CHST4 CHUK CIITA CLEC7A CLOCK CLU CMA1 CMKLR1 CNR1 CNR2 CNTF CREB3L3 CRH CRHBP CRP CSF1 CSF1R CSRP3 CST7 CTNNBIP1 CTSC CUEDC2 CUL3 CX3CL1 CX3CR1 CXCL1 CXCL10 CXCL11 CXCL13 CXCL17 CXCL2 CXCL3 CXCL5 CXCL6 CXCL8 CXCL9 CXCR2 CXCR3 CXCR4 CXCR6 CYBA CYBB CYLD CYP19A1 CYP26B1 CYSLTR1 DAB2IP DAGLA DAGLB DDT DEFB114 DHRS7B DHX9 DNASE1 DNASE1L3 DROSHA DUOXA1 DUOXA2 DUSP10 ECM1 EDNRB EIF2AK1 ELANE ELF3 ENPP3 EPHA2 EPHB2 EPO ESR1 ETS1 EXT1 EZH2 F11R F12 F2 F2R F2RL1 F3 F8 FABP4 FANCA FANCD2 FASN FCGR1A FCGR2B FCGR3A FEM1A FFAR2 FFAR3 FFAR4 FGR FN1 FNDC4 FOLR2 FOS FOXF1 FOXP1 FOXP3 FPR1 FPR2 FPR3 FURIN FUT4 FUT7 FYN GAL GATA3 GBA1 GBP5 GGT1 GGT5 GHRL GHSR GIT1 GPER1 GPR17 GPR31 GPR32 GPR33 GPR4 GPR68 GPRC5B GPS2 GPSM3 GPX1 GPX4 GRN GSDMD GSTP1 H2BC1 HAMP HAVCR2 HCK HDAC4 HDAC5 HDAC9 HGF HIF1A HK1 HLA-DRB1 HLA-E HMGB1 HMGB2 HMOX1 HNRNPA0 HP HPR HRH1 HRH4 HSPG2 HYAL1 HYAL2 HYAL3 IDO1 IFI16 IFI35 IFNA2 IFNG IFNGR1 IFNGR2 IGF1 IGFBP4 IKBKB IKBKG IL10 IL10RB IL12B IL13 IL15 IL16 IL17A IL17B IL17C IL17D IL17F IL17RA IL17RC IL17RE IL18 IL18R1 IL18RAP IL1A IL1B IL1R1 IL1R2 IL1RAP IL1RN IL2 IL20 IL20RB IL21 IL22 IL22RA2 IL23A IL23R IL25 IL27 IL2RA IL31RA IL33 IL33R IL34 IL36A IL36B IL36G IL36R IL36RN IL37 IL38 IL4 IL4R IL5 IL5RA IL6 IL6R IL6ST IL9 INS IRAK2 IRF3 IRF5 IRGM ISL1 ITCH ITGA2 ITGAL ITGAM ITGB1 ITGB2 ITGB6 ITIH4 JAK2 JAM3 JUN KARS1 KDM6B KIT KL KLF4 KLKB1 KLRG1 KNG1 KPNA6 KRT1 KRT16 LACC1 LAT LBP LDLR LEP LETMD1 LGALS1 LGALS2 LGALS9 LIAS LILRA5 LILRB4 LIPA LOXL3 LPCAT3 LPL LRFN5 LRP1 LRRC19 LRRK2 LTA LTB4R LTB4R2 LXN LY75 LY86 LY96 LYN LYZ MACIR MAP2K3 MAPK13 MAPK14 MAPK7 MAPKAPK2 MAPT MAS1 MBL2 MCPH1 MDK MEFV MEP1B METRNL MFHAS1 MGLL MGST2 MIF MKRN2 MMP25 MMP26 MMP3 MMP8 MMP9 MRGPRX1 MS4A2 MSMP MTOR MVK MYD88 MYLK3 NAIP NAPEPLD NCF1 NCR3 NDFIP1 NDST1 NDUFC2 NFAM1 NFATC3 NFATC4 NFE2L2 NFKB1 NFKBIA NFKBIB NFKBID NFKBIZ NFX1 NINJ1 NKG7 NKIRAS2 NLRC3 NLRC4 NLRP1 NLRP10 NLRP11 NLRP12 NLRP13 NLRP14 NLRP2 NLRP2B NLRP3 NLRP4 NLRP5 NLRP6 NLRP7 NLRP8 NLRP9 NLRX1 NMI NOD1 NOD2 NOS2 NOTCH1 NOTCH2 NOX1 NOX4 NPY NPY5R NR1D1 NR1D2 NR1H3 NR1H4 NRROS NT5E NUPR1 ODAM OGG1 OLR1 OPRM1 ORM1 ORM2 OSM OSMR OTULIN P2RX1 P2RX7 PARK7 PARP4 PBK PBXIP1 PDCD4 PDE2A PER1 PF4 PF4V1 PGLYRP1 PGLYRP2 PIK3AP1 PIK3CD PIK3CG PJA2 PLA2G10 PLA2G2A PLA2G2D PLA2G2E PLA2G3 PLA2G4B PLA2G4C PLA2G7 PLAA PLCG1 PLCG2 PLD3 PLD4 PLGRKT PLK2 PLP1 PLSCR1 PNMA1 POLB PPARA PPARD PPARG PPBP PRCP PRDX2 PRDX5 PRKCD PRKCQ PRKCZ PRKD1 PROC PROK2 PSEN1 PSG9 PSMA1 PSMA6 PSMB4 PSTPIP1 PTAFR PTGDR PTGER1 PTGER2 PTGER3 PTGER4 PTGES PTGFR PTGIR PTGIS PTGS1 PTGS2 PTN PTPN2 PTPRC PTX3 PXK PYCARD PYDC2 PYDC5 RAB44 RABGEF1 RAC1 RARRES2 RASGRP1 RB1 RBPJ REG3A REG3G REL RELA RELB RHBDD3 RHBDF2 RICTOR RIPK1 RIPK2 RORA RPS19 RPS6KA4 RPS6KA5 S100A12 S100A8 S100A9 S1PR3 SAA1 SAA2 SAA4 SBNO2 SCG2 SCGB1A1 SCN9A SCNN1B SCUBE1 SCYL1 SCYL3 SDC1 SELE SELENOS SELP SEMA7A SERPINA1 SERPINA3 SERPINE1 SERPINF1 SERPINF2 SETD4 SETD6 SHARPIN SHPK SIGIRR SIGLEC1 SIGLEC10 SIRPA SLAMF1 SLAMF8 SLC11A1 SMAD1 SMAD3 SMO SMPDL3B SNAP23 SNCA SNX4 SNX6 SOCS3 SOCS5 SOD1 SPATA2 SPHK1 SPINK7 SPP1 SRC STAB1 STAP1 STAT3 STAT5B STING1 STK39 SUCNR1 SYK SYT11 TAC1 TAC4 TACR1 TAFA3 TBK1 TBXA2R TCIRG1 TEK TFR2 TFRC TGFB1 THBS1 THEMIS2 TICAM1 TICAM2 TIMP1 TIPE2 TIRAP TLR1 TLR10 TLR2 TLR3 TLR4 TLR5 TLR6 TLR7 TLR8 TLR9 TMIGD3 TMSB4X TNC TNF TNFAIP3 TNFAIP6 TNFRSF11A TNFRSF1A TNFRSF1B TNFRSF4 TNFSF11 TNFSF18 TNFSF4 TNIP1 TNIP2 TNIP3 TOLLIP TPST1 TRADD TRAF3IP2 TREM1 TREM2 TREX1 TRIL TRIM55 TRPV1 TRPV4 TSLP TSPAN2 TTBK1 TUSC2 TYRO3 TYROBP UCN UFL1 UGT1A1 UMOD UNC13D USP18 VAMP2 VAMP3 VAMP7 VAMP8 VCAM1 VNN1 VPS35 WDR83 WFDC1 WNK4 WNT5A XCL1 XCL2 XCR1 XIAP YES1 ZBP1 ZC3H12A ZFP36 ZNF580 ZP3 ZYX

Column: 10238_2023_1277_MOESM2_ESM.csv--e
Genes (200): ABCA1 ABI1 ACVR1B ACVR2A ADGRE1 ADM ADORA2B ADRM1 AHR APLNR AQP9 ATP2A2 ATP2B1 ATP2C1 AXL BDKRB1 BEST1 BST2 BTG2 C3AR1 C5AR1 CALCRL CCL17 CCL2 CCL20 CCL22 CCL24 CCL5 CCL7 CCR7 CCRL2 CD14 CD40 CD48 CD55 CD69 CD70 CD82 CDKN1A CHST2 CLEC5A CMKLR1 CSF1 CSF3 CSF3R CX3CL1 CXCL10 CXCL11 CXCL6 CXCL8 CXCL9 CXCR6 CYBB DCBLD2 EBI3 EDN1 EIF2AK2 EMP3 EREG F3 FFAR2 FPR1 FZD5 GABBR1 GCH1 GNA15 GNAI3 GP1BA GPC3 GPR132 GPR183 HAS2 HBEGF HIF1A HPN HRH1 ICAM1 ICAM4 ICOSLG IFITM1 IFNAR1 IFNGR2 IL10 IL10RA IL12B IL15 IL15RA IL18 IL18R1 IL18RAP IL1A IL1B IL1R1 IL2RB IL4R IL6 IL7R INHBA IRAK2 IRF1 IRF7 ITGA5 ITGB3 ITGB8 KCNA3 KCNJ2 KCNMB2 KIF1B KLF6 LAMP3 LCK LCP2 LDLR LIF LPAR1 LTA LY6E LYN MARCO MEFV MEP1A MET MMP14 MSR1 MXD1 MYC NAMPT NDP NFKB1 NFKBIA NLRP3 NMI NMUR1 NOD2 NPFFR2 OLR1 OPRK1 OSM OSMR P2RX4 P2RX7 P2RY2 PCDH7 PDE4B PDPN PIK3R5 PLAUR PROK2 PSEN1 PTAFR PTGER2 PTGER4 PTGIR PTPRE PVR RAF1 RASGRP1 RELA RGS1 RGS16 RHOG RIPK2 RNF144B ROS1 RTP4 SCARF1 SCN1B SELE SELENOS SELL SEMA4D SERPINE1 SGMS2 SLAMF1 SLC11A2 SLC1A2 SLC28A2 SLC31A1 SLC31A2 SLC4A4 SLC7A1 SLC7A2 SPHK1 SRI STAB1 TACR1 TACR3 TAPBP TIMP1 TLR1 TLR2 TLR3 TNFAIP6 TNFRSF1B TNFRSF9 TNFSF10 TNFSF15 TNFSF9 TPBG VIP

Column: 10238_2023_1277_MOESM3_ESM.csv--symboly1
Genes (156): A2M ACP5 ADM AHR AIF1 ANXA1 APCS APOE APOL3 APP AQP9 AXL AZU1 BCL6 BIRC3 BLNK C1QA C3 C3AR1 C5AR1 CALCRL CCL18 CCL2 CCL24 CCL8 CD14 CD163 CD200 CD36 CD48 CD5L CD6 CD68 CD69 CD81 CEBPA CHI3L1 CMA1 CMKLR1 CRP CSF1R CSF3R CST7 CXCL2 CXCL8 CXCR2 EBI3 EDNRB ELANE ESR1 F12 FABP4 FN1 FOLR2 FOS FPR2 FUT4 FUT7 GPR183 HCK HGF HIF1A HK1 HMOX1 HP HSPG2 IFITM1 IGFBP4 IL10RA IL18 IL25 IL4 IL4R ITGA5 ITGAM ITGB1 ITGB2 ITGB3 JUN KIT KLF4 KLF6 LCP2 LGALS9 LIPA LPL LRP1 LY6E LYZ MARCO MBL2 MEFV MMP8 MMP9 MSR1 MYC NCR3 NINJ1 NLRP1 NLRP2 NOD2 OPRK1 PCDH7 PGLYRP1 PIK3CG PLA2G2D PLA2G7 PLAUR PLGRKT PPARG PRKCZ PSMB4 PTAFR PTGER3 PTGER4 PTGIS PTPRC PVR RB1 RGS1 RPS19 S100A12 S100A8 S100A9 SBNO2 SCNN1B SERPINA1 SETD4 SIGLEC1 SIRPA SLC7A2 SMPDL3B SNAP23 SOCS3 STAB1 SYK TAC1 TACR1 TEK THBS1 THEMIS2 TLR2 TLR4 TMSB4X TNC TNFAIP3 TNFRSF1A TNFRSF1B TNFRSF4 TREM1 TYROBP USP18 VCAM1 VNN1 WNT5A XCL1

Column: 10238_2023_1277_MOESM4_ESM.csv--symboly
Genes (63): A2M ABCC1 ABCD2 ADGRE5 ADM ANO6 ATM B4GALT1 BIRC3 BLNK BST2 BTK CCL3 CCR2 CD36 CD81 CDKN1A CHUK CXCL8 DDT DROSHA DUSP10 EDN1 EDNRB EMP3 FABP4 HGF ICAM1 IFITM1 IGF1 IL16 IL1R2 IL1RN IL7R IRF1 KCNA3 KIT LAMP3 LDLR LPL NAMPT NFKBIA NFX1 NINJ1 NLRP7 NT5E PARP4 PLA2G7 PLCG2 RB1 RGS1 RPS19 SCNN1B SNX4 STAP1 STAT5B SYK TNFAIP3 TREM1 UFL1 VCAM1 VPS35 WNT5A

Column: 10238_2023_1277_MOESM5_ESM.csv--x
Genes (24): A2M ADM BIRC3 BLNK CD36 CD81 CXCL8 EDNRB FABP4 HGF IFITM1 KIT LPL NINJ1 PLA2G7 RB1 RGS1 RPS19 SCNN1B SYK TNFAIP3 TREM1 VCAM1 WNT5A
